Source: Rummagene, which extracts columns of genes from supplementary tables. Genes are given as human symbols even where the study used another organism, and not in the table's order.

Genes (19): ADAMTS13 DLK1 DLL1 HMOX1 IKBKG PARP1 PDCD1LG2 PLAUR RSPO3 SOD2 SPON1 SPON2 STK4 TF TFPI TFPI2 TGFBR2 THPO WIF1
Column: EHF2-9-4139-s001.docx-1-Plasma_Protein_AU
Caption: previously been described 17 , 18 and can be found in Tables 1 and **S1**  Table S1. Patients' haemodynamic parameters, including before, and at the one‐year follow‐up after HT. Table S2. Patients' protein levels. Table S3. Receiver operating characteristics (ROC) analysis of protein levels in the LHF‐PH group. Table S4. Correlations between protein levels in the LHF‐PH group with haemodynamic parameters and NT‐proBNP  Click here for additional data file

Paper: PMC9773778
